Paper: PMC12722023
Source: Rummagene, which extracts columns of genes from supplementary tables. Genes are given as human symbols even where the study used another organism, and not in the table's order.

Column: main.nxml-Table_2-Protein
Genes (10): AREG BTN3A2 CLEC4C GLB1 ICA1 PLXNA4 PRDX1 PRDX5 TRIM21 TRIM5

Column: mmc1.pdf-0-Protein
Genes (29): AREG ARNT BACH1 BIRC2 BTN3A2 CCL11 CD28 CD83 CDSN CKAP4 CLEC4A CLEC4C CLEC4D CLEC4G CLEC6A CLEC7A CNTNAP2 CXADR CXCL12 DAPP1 DCBLD2 DCTN1 DFFA DGKZ DPP10 EDAR EGLN1 EIF4G1 RIGI

Column: mmc1.pdf-1-EIF5A
Genes (32): FAM3B FCRL3 FCRL6 FGF2 FXYD5 GALNT3 GLB1 HCLS1 HEXIM1 HNMT HSD11B1 ICA1 IFNLR1 IL10 IL12RB1 IL5 IL6 IRAK1 IRAK4 IRF9 ITGA11 ITGA6 ITGB6 ITM2A JUN KLRD1 KPNA1 KRT19 LAG3 LAMP3 LILRB4 LY75

Column: mmc1.pdf-2-MASP1
Genes (29): MGMT MILR1 NCR1 NF2 NFATC3 NTF4 PADI2 PIK3AP1 PLXNA4 PPP1R9B PRDX1 PRDX3 PRDX5 PRKCQ PSIP1 PTH1R SH2B3 SH2D1A SIT1 SPRY2 SRPK2 STC1 TANK TPSAB1 TRAF2 TREM1 TRIM21 TRIM5 ZBTB16
